Gene lists read by software from the paper's tables and supplementary files (Rummagene). Names were converted to human gene symbols, whatever the organism studied; row order is not kept.

Genes (5): SLC38A2, SLC7A6, SLC7A7, SLC7A9, TJP1
Column: main.nxml--Gene
Caption: primers were designed using Primer 6.0 based on the mRNA sequences of Sus scrofa (**Table 2**)  Primers used in this studyβ-actinClaudin-1OccludinZO-1SNAT2SLC7A7SLC7A6SLC7A9

Paper: PMC7750798
